Gene lists read by software from the paper's tables and supplementary files (Rummagene). Names were converted to human gene symbols, whatever the organism studied; row order is not kept.

Genes (85): CLIC1, COL10A1, RAB1B, LTA, EPHB1, MYORG, GH1, DDIT4, AS3MT, CSDE1, ARL3, FST, WNT3A, FLRT2, AIF1, CAMP, APRT, RUNX3, ZNF10, GPX7, GSS, CRLF1, COLGALT2, TRIAP1, PLEKHA1, WBP1L, IGFBP3, RAB18, GAS1, FGFR3, PIEZO1, COMP, PACSIN3, PTK2, ARPC3, TNXB, SPDEF, IL18BP, DNAJB12, ARB2A, POMGNT2, METTL1, SPOCK2, KPNA2, AARS1, MST1, IGF1R, NR1D1, GALNT3, PTHLH, MICA, TNFRSF6B, EHMT2, TNFRSF11B, AKR7A2, NFU1, MRPL21, BPTF, FABP12, TXNDC15, SPINK8, FOXO3, STX1A, TNFRSF4, SERPINA10, C2, CHRDL2, SPON2, DNAJC30, ARFGAP2, INA, GPX1, AGAP2, SMAD3, LRRTM2, DDX39B, CILP2, NT5C2, CENPW, SEMA4F, ASCC1, TMEM190, NEU1, NFE2L1, ADAMTS6
Column: Table_1.xlsx-Supplementary_Data_1-Unnamed_1

Genes (554): TBX2, ADAMTS6, WNT3A, AARS1, CCDC17, RUNX3, AS3MT, TMEM238, MICU1, RAI14, P2RX1, NASP, SOX5, ZCCHC8, KIF26A, FOXC2, ZNF268, PNO1, GRINA, PLXNB1, MAIP1, ANXA4, SORT1, ANKRD11, PASK, C4A, TNFRSF4, COL27A1, ATP9B, FTSJ3, TCP11, ZNF423, COG4, OCLN, RBM22, PDPR, YJEFN3, DMAP1, PIGU, UNC119B, TMEM219, AMPD1, TESK2, MST1R, HOXC11, CRIP2, CYBA, IL11, ENDOG, MYLK3, MSL1, SLC6A3, FAM53A, FOSB, EIF4ENIF1, DNAJB1, PACSIN3, WDR93, COMP, NELFE, ABRA, TRPC4AP, SMAD6, RHOC, BTBD16, PPWD1, NME6, KPNA2, NLK, TRAT1, SMARCD2, NEU1, PTCHD3, XRRA1, AVIL, ERI3, GGT7, LTB4R, CPS1, NR1D1, FOXA1, NYAP2, AKR1C1, RNF5, CNNM2, LANCL1, HSPD1, RAD9A, GARRE1, SUN1, RAPGEFL1, ZNF429, ADAMTSL3, FNIP2, NOTUM, MBOAT2, ZNRD2, ZNF566, SETBP1, CLEC18A, ZNF567, HTRA1, CYB561, HLA-DRA, NFE2L1, CRLF3, CHKA, KLHDC10, ELOA2, BCAS2, DDX39B, CCDC163, AKR7A2, PDCD11, AHNAK2, TM6SF2, SLC7A7, AKR1C2, PLEKHA1, PTHLH, SIL1, PACS1, FANCA, CLEC18C, FBXL12, NPM1, TMEM200A, GPX7, TMEM129, NDUFA13, IVNS1ABP, RPL28, ZNF10, RIPK3, C2, SIKE1, POMGNT1, LRRC46, CSTPP1, TUBD1, EXOSC6, COL11A1, CALHM2, PRR15L, GDF5, TANC2, FOXO3, MBNL1, ARB2A, SLC38A11, MICA, PCDH1, UQCC2, BIRC6, EGFL8, FLRT2, TRIAP1, RCOR1, BTRC, NSD2, TSPAN2, GFPT1, PPT2, RUNX2, CISD3, AEN, MYPOP, RBM6, RBM5, ARFGAP2, EDEM2, ANAPC13, ITGA2, DQX1, BCL7B, MOV10, SULF1, NOVA1, MYCBPAP, ITM2B, SLBP, PIN1, MTRFR, ZNF451, MYH7B, TMEM67, C6orf15, EPHB1, PRPF38A, MRPL21, C4B, TRIM32, CYP1B1, SLC68A1, KMT5A, NDUFA12, BPTF, LRFN5, POU5F2, PRKAA1, SRR, S1PR2, GALNT3, NLRP9, LLPH, TMEM190, PIK3R4, LIMD2, WDR83OS, CHFR, TGFA, TXNDC15, WWP2, TRIM8, RIT2, FAM219A, IRF2BP1, CSH2, RIMBP3, GAL3ST3, MMP14, CRLF1, MPHOSPH9, MST1, SEMA4F, ZNF260, COX6B2, INA, RTEL1, PKN3, STX17, ADAP2, PAX9, ZC3HC1, PPIL6, BRPF3, CDK4, CEP170, HSPE1, TM4SF19, DAG1, CLIC1, AAGAB, NDUFS4, ZNF382, SF3B2, OVOL1, FGFR3, ERBIN, CEP63, SYT7, MLXIPL, DPH1, COLEC10, DNAJC30, UCKL1, ARHGEF25, SPINK8, CDC25A, TMEM138, SPDEF, NFIX, PRDX1, ABHD16A, PLCL2, EEF1AKMT3, SYNCRIP, SLC51A, POMGNT2, AGER, PIEZO1, OSBPL7, NPC1, IMPA1, CTNNAL1, MRPL46, WBP1L, CACNA1C, LIME1, ANKS1A, MTMR2, BMAL1, TEFM, IGF1R, SPMIP2, CHST3, PRR14L, CCDC91, TNFRSF11A, GPX1, FOXL1, ZBTB12, CCDC47, PNPO, UQCC1, TEX29, ANTXR1, C2orf69, TCF19, ADH7, ANKEF1, ZNF529, PTK2, DDX42, WNT2B, CALHM1, EHMT2, ZNF85, NFU1, BOLL, ZNF850, CD79B, SPATA32, NUMA1, IRF2BPL, DDB2, GH1, TEAD3, PHLPP1, KDM2A, NDUFAF2, SKIDA1, TVP23B, MPDU1, SUGP1, GPI, EPDR1, CC2D1B, CUEDC2, TSPAN31, MYOZ3, SBNO1, ASCC1, FKBP1A, SP6, FOXK1, SKA1, SP2, HOXB7, ZGPAT, DDX19A, CILP2, CIBAR1, ZBTB46, LTBP3, AAK1, FAR2, CATSPER1, AKR1A1, GNAI2, FST, MSH5, DOLPP1, ZNF26, DNAJB12, NOD2, ZNF708, SAPCD1, SERPINA10, CYP27B1, ANAPC16, JAZF1, BARX1, CHST1, PCGF6, TNFRSF6B, CTDSP2, NNT, CUL9, TWIST1, GASK1A, NEK10, SPON2, TAF5, CYP21A2, PDE3A, DCTN4, TYW5, NT5C2, CDK2AP1, NFATC4, SIX6, TSFM, ARFRP1, TMEM101, ZNF891, TRAPPC6B, ZNF589, APRT, MKX, RBM14, EIF3E, NGEF, MYORG, CRIP1, CENPW, CPNE8, SPOUT1, TRAPPC2L, SRSF9, YIF1A, STX1A, AGAP2, APEH, ZNF738, AGPAT1, TSSK6, FKBPL, FAM89B, PSMC5, TTC6, HSF2, ASPRV1, VPS29, SPOCK2, SNRPC, DDIT4, DRAP1, C16orf96, TACC3, PTPN4, RAB1B, COL5A2, AIF1, C17orf58, FOXP4, NCOR1, VIPR2, USP47, DNMT1, SPPL3, ZNF562, COQ10B, PTPRC, G6PC2, IL18BP, SMO, PRRT1, ARL6IP4, CES4A, ADARB1, RSRC2, MRPL52, CSDE1, GSS, PABPN1L, SREK1, MRPL23, TSHB, NPR3, NANOS2, TBC1D13, AP5B1, MAU2, IRAK3, GAS1, NCOA6, SLC25A21, COLGALT2, CNIH2, KPNA1, GALNS, MCU, WIPI1, CCDC92, MMACHC, ATAD5, DNAJC5, BCLAF1, BUD23, CABP1, C5orf34, LRP6, BLTP3A, WDR75, IBSP, ARL3, FBXW4, ERCC8, LRRTM2, RNFT1, UBE2S, CHRDL2, R3HCC1L, PRKN, COL10A1, APOM, ATP5MK, BAG6, GATAD2A, FUT2, ARPC3, METTL1, PLCL1, UBL5, NQO1, LTA, VWA7, COPZ2, RFTN2, ZNF608, KCTD15, MIPOL1, RAB18, WAC, RNF212, RNF220, ACSS2, NFKBIL1, CAMP, ATR, YIPF4, SMAD3, GPANK1, ARMS2, LOXL2, CHSY1, RPS6KB1, TNFRSF11B, SDCCAG8, GPAT3, LTBP1, PHF11, TNK2, SCRN2, ZNF461, NLRC4, SEMA3F, CAPRIN2, CDT1, DAPK3, STRADA, BCL9L, GSDMC, TNXB, RHOA, PNPLA7, TMBIM4, SLC2A4RG, RNF217, SART1, HIF1A, FOXD1, KLLN, PAIP1, FABP12, ILRUN, TP53INP2, NICN1, CCHCR1, IGFBP3, CNRIP1, POLD3, TNIK
Column: Table_1.xlsx-Supplementary_Data_2-Supplementary_Data_2_The_556_potential_associated_genes_of_IDD_identified_by_TWAS

Genes (554): RNF217, NPM1, PRKN, DNAJC5, HLA-DRA, FTSJ3, NLRP9, AKR7A2, TNFRSF6B, DCTN4, PABPN1L, CENPW, BPTF, PLXNB1, ZNF461, SAPCD1, PNPO, MYLK3, FOXA1, SREK1, GAS1, LIME1, PASK, WDR75, NOVA1, NCOR1, CPS1, RFTN2, SLC68A1, LRRTM2, ATP9B, RSRC2, CNIH2, XRRA1, AEN, GALNT3, MRPL52, PRDX1, MCU, ZNF850, NPC1, CRLF3, KLLN, TMEM138, CHSY1, NFIX, ITGA2, FNIP2, MBOAT2, HSPE1, MARCHF9, EPHB1, ADARB1, UCKL1, SORT1, ZNF26, ITM2B, CHST1, CILP2, CSDE1, ATAD5, SUN1, TSSK6, FKBPL, CCDC163, SMARCD2, RAB18, NDUFA13, CAPRIN2, CTDSP2, CYB561, BTBD16, GATAD2A, KCTD15, PRPF38A, SDCCAG8, NANOS2, AGPAT1, C17orf58, C4A, WBP1L, APRT, MOV10, VIPR2, LIMD2, COMP, ZNF566, SLC6A3, RNF5, PDCD11, ANKRD11, NGEF, TRIM32, AKR1C2, PTK2, TRPC4AP, MICA, CIBAR1, SLBP, USP47, TESK2, ARPC3, PTCHD3, GSS, EGFL8, SLC25A21, DRAP1, MSH5, ZNF562, NSD2, WDR93, SF3B2, ABRA, BOLL, LTBP3, NFU1, ZCCHC8, PRKAA1, EXOSC6, SIKE1, ARB2A, R3HCC1L, WWP2, TEAD3, GPANK1, AMPD1, NICN1, NELFE, ARHGEF25, ILRUN, LTB4R, TAF5, PDE3A, CHRDL2, SETBP1, FKBP1A, BIRC6, CUEDC2, DAG1, FBXL12, PSMC5, G6PC2, CDC25A, CALHM1, PRR15L, ADAMTSL3, ARFRP1, CYP1B1, DDX39B, STRADA, SMO, SIX6, WAC, ZNF738, TMEM190, NASP, HOXC11, POMGNT2, MST1, TRIM8, RHOA, DPH1, SPATA32, MPHOSPH9, TUBD1, TVP23B, FOXK1, COL27A1, SPOCK2, FANCA, DDB2, UQCC2, C2, RAD9A, TEFM, EEF1AKMT3, C2orf69, IGF1R, TP53INP2, GH1, ZNF451, LOXL2, MTRFR, HSF2, GFPT1, PNPLA7, LRFN5, WIPI1, TM6SF2, ADAP2, GGT7, GPX7, DQX1, PIEZO1, TM4SF19, COLGALT2, ZBTB46, MICU1, TBX2, OVOL1, PPT2, STX17, TMEM238, IVNS1ABP, VWA7, CCDC92, RIPK3, HIF1A, EHMT2, APOM, PDPR, CEP63, FOXL1, AAK1, NNT, SLC38A11, DOLPP1, TRAT1, UQCC1, CALHM2, FST, MIPOL1, SKA1, CACNA1C, DNMT1, ZNF423, COLEC10, CLEC18C, GPAT3, ARL6IP4, PACS1, SERPINA10, CD79B, GRINA, RIT2, PHLPP1, CLIC1, YIPF4, DDX19A, OSBPL7, AIF1, ZNF708, SPON2, SMAD6, ANKEF1, UBL5, EDEM2, CRIP2, PTPRC, COL10A1, ADH7, FOXP4, PAIP1, SYNCRIP, IRF2BP1, TYW5, GSDMC, CABP1, PNO1, TBC1D13, HSPD1, FOXO3, EIF3E, ERI3, NUMA1, NEK10, ARL3, PACSIN3, MYH7B, CHFR, PIGU, FAM89B, PLCL2, TCF19, COL11A1, FUT2, RPL28, WNT2B, TANC2, PAX9, NYAP2, IRF2BPL, APEH, LANCL1, LTA, KLHDC10, MYORG, TSPAN31, GARRE1, SUGP1, GNAI2, NCOA6, CLEC18A, CHKA, TRIAP1, TACC3, AKR1A1, SCRN2, RCOR1, TXNDC15, COQ10B, PRR14L, SPDEF, NFKBIL1, DNAJB1, ZNF608, FABP12, TNFRSF11B, HTRA1, MMACHC, BARX1, IBSP, DMAP1, ERCC8, SPMIP2, SKIDA1, CSTPP1, S1PR2, BCAS2, COPZ2, CYP27B1, ZNF10, CES4A, C16orf96, NLK, AARS1, BMAL1, AGAP2, ZNF429, PKN3, SYT7, ZNF529, TEX29, ATR, KDM2A, RBM6, PPWD1, SLC51A, FAM219A, TTC6, BTRC, GALNS, CSH2, CPNE8, TMEM219, GDF5, MTMR2, PTHLH, ELOA2, TSHB, FGFR3, DNAJC30, CYBA, KMT5A, MRPL21, POMGNT1, MYOZ3, ZGPAT, NFE2L1, AKR1C1, PHF11, RBM14, PCDH1, MAU2, IL18BP, CNRIP1, WNT3A, RPS6KB1, SP6, BCL7B, ARMS2, ADAMTS6, PPIL6, CCDC47, ZNRD2, NDUFA12, TMEM101, UNC119B, POU5F2, TCP11, BAG6, COG4, SMAD3, HOXB7, NEU1, ANKS1A, ZNF268, AGER, SOX5, LRRC46, SRR, RAPGEFL1, EIF4ENIF1, BCL9L, ZNF891, TMEM129, C4B, NOD2, CISD3, SART1, MRPL46, FAM53A, ATP5MK, RNFT1, IRAK3, SLC2A4RG, NPR3, PLEKHA1, LTBP1, RUNX2, CDT1, EPDR1, MYCBPAP, STX1A, DAPK3, MRPL23, FOXC2, TNXB, FBXW4, BUD23, JAZF1, VPS29, SP2, RAI14, AP5B1, SULF1, BRPF3, ANAPC16, C5orf34, BLTP3A, RAB1B, CDK4, SPINK8, CTNNAL1, ANTXR1, MLXIPL, SEMA4F, SPOUT1, PRRT1, RTEL1, PIK3R4, CUL9, COL5A2, AS3MT, ZNF260, PCGF6, IMPA1, TNFRSF11A, RBM22, WDR83OS, PTPN4, SNRPC, KPNA2, SRSF9, RUNX3, CCHCR1, RNF212, METTL1, DDX42, CRIP1, ZNF567, CYP21A2, BCLAF1, TMEM200A, LRP6, FOXD1, GPI, SBNO1, TGFA, YJEFN3, RIMBP3, TMBIM4, PLCL1, ZBTB12, NDUFS4, CRLF1, IL11, RBM5, TSFM, TSPAN2, OCLN, NME6, COX6B2, FOSB, ZC3HC1, YIF1A, ERBIN, NR1D1, GPX1, FLRT2, ENDOG, FAR2, NQO1, SEMA3F, MST1R, GASK1A, IGFBP3, NDUFAF2, TNFRSF4, CCDC91, NLRC4, RHOC, AAGAB, TWIST1, INA, MYPOP, TRAPPC6B, MPDU1, CEP170, ANXA4, CHST3, SLC7A7, MBNL1, POLD3, ZNF85, SPPL3, DDIT4, KIF26A, CATSPER1, P2RX1, TNK2, ZNF589, SIL1, MSL1, MMP14, ASCC1, LLPH, KPNA1, NOTUM, AVIL, TNIK, CAMP, NT5C2, CCDC17, ACSS2, CDK2AP1, TRAPPC2L, CC2D1B, ANAPC13, PIN1, CNNM2, ABHD16A, AHNAK2, GAL3ST3, UBE2S, C6orf15, MAIP1, RNF220, NFATC4, ARFGAP2, TMEM67, DNAJB12, ZNF382, MKX
Column: Table_1.xlsx-Supplementary_Data_2-Unnamed_17

Genes (555): COG4, FLRT2, BPTF, TNIK, SMAD6, HOXC11, GASK1A, ZNF451, PASK, IGF1R, CALHM1, ZNF382, GPAT3, ZNRD2, NLK, SBNO1, DRAP1, UBL5, FAM53A, CSH2, DDB2, AGAP2, WNT2B, ARFGAP2, NOTUM, TANC2, MBNL1, ITM2B, GPX1, RTEL1, ANKS1A, PHLPP1, XRRA1, WDR93, RAI14, ANKRD11, SMARCD2, SEMA4F, ZNF85, RBM14, TEFM, HLA-DRA, RIPK3, MSH5, ENDOG, AKR1C1, TNFRSF6B, NFATC4, NFIX, MMP14, APOM, ITGA2, CTNNAL1, ZNF708, CLEC18A, IMPA1, FAR2, SETBP1, NQO1, PPIL6, ZC3HC1, TMEM138, BIRC6, NDUFA12, ZNF268, SIL1, AEN, ADAP2, SPPL3, FOSB, FUT2, PCGF6, CHFR, SOX5, EXOSC6, MYCBPAP, SULF1, CHKA, SKA1, COQ10B, MTRFR, CDC25A, COL5A2, RNF212, DNAJB12, RPL28, DNAJB1, SUGP1, TEX29, ELOA2, TAF5, ASCC1, CUL9, SREK1, SLC6A3, POMGNT1, GFPT1, ZNF562, SYNCRIP, TMEM101, RNF5, BTRC, ANKEF1, LTA, WDR75, C6orf15, FOXO3, DCTN4, CAMP, NPC1, NCOR1, SDCCAG8, BCLAF1, DNAJC30, MYORG, TACC3, STRADA, TMEM190, SRR, PPWD1, TYW5, MIPOL1, OSBPL7, WIPI1, PIK3R4, RHOA, ARL3, TGFA, NSD2, SLC51A, PIEZO1, PSMC5, SPOUT1, ARL6IP4, EPDR1, ZBTB12, SPATA32, TRAPPC6B, TWIST1, NDUFA13, ZNF423, IL11, BCL9L, ARB2A, CILP2, WDR83OS, MLXIPL, KMT5A, ZNF589, WWP2, TRPC4AP, STX17, CSDE1, NDUFS4, NDUFAF2, C5orf34, POLD3, CC2D1B, DAPK3, PACSIN3, PRR15L, SF3B2, METTL1, DDIT4, NASP, ZNF461, TXNDC15, MTMR2, FOXA1, RNF217, ZNF891, DDX39B, PNPO, ANAPC16, KIF26A, ERI3, C2orf69, PRRT1, G6PC2, COL10A1, IL18BP, MYOZ3, MMACHC, PRKN, ZNF429, SYT7, CATSPER1, UCKL1, PAX9, ASPRV1, CUEDC2, SPON2, NEK10, KLHDC10, DOLPP1, UBE2S, CDT1, MAIP1, TNXB, CPS1, RIT2, SPDEF, ANXA4, TSPAN31, NANOS2, IVNS1ABP, ATAD5, INA, EGFL8, LRRTM2, TSPAN2, DDX42, PRDX1, R3HCC1L, RPS6KB1, MRPL52, PNO1, WBP1L, BCL7B, TSFM, MARCHF9, NOD2, CEP63, ZGPAT, JAZF1, PKN3, GNAI2, ZNF529, NT5C2, ZBTB46, TBC1D13, OCLN, MBOAT2, FOXK1, SIX6, MSL1, NELFE, ABHD16A, MYH7B, TSSK6, ZNF738, HSPD1, VIPR2, TM4SF19, COLEC10, COX6B2, AGPAT1, USP47, CHRDL2, CRLF3, MRPL46, LTB4R, CAPRIN2, CCDC17, KLLN, EIF4ENIF1, SLBP, POU5F2, AHNAK2, DPH1, TMEM67, UNC119B, EIF3E, RAPGEFL1, TM6SF2, CHST1, RUNX2, RFTN2, CSTPP1, ARMS2, MRPL23, C4B, YJEFN3, BMAL1, NNT, TMEM200A, TESK2, SLC25A21, MICA, TRIAP1, ATR, SPINK8, PDPR, HIF1A, CACNA1C, PABPN1L, GALNT3, BARX1, CHST3, CCDC163, HOXB7, PTPN4, TNFRSF11B, ZNF260, CLIC1, TMEM129, ATP9B, DNMT1, BOLL, KCTD15, SERPINA10, FAM89B, RCOR1, FTSJ3, C4A, DQX1, ADAMTSL3, CYP21A2, CCDC47, AS3MT, OVOL1, PRR14L, CES4A, BAG6, LANCL1, IRAK3, CLEC18C, ZCCHC8, FANCA, CIBAR1, CCDC91, NICN1, TUBD1, NFE2L1, CD79B, COPZ2, PTPRC, CCDC92, NOVA1, LTBP3, SEMA3F, VPS29, TTC6, RBM6, LRP6, NFU1, SPOCK2, PLEKHA1, ADAMTS6, PTK2, BTBD16, CRLF1, AKR1C2, TSHB, ZNF10, NME6, HTRA1, KPNA2, FBXW4, RNFT1, CYBA, RUNX3, NLRC4, ZNF608, NPM1, ADH7, TRIM32, TNFRSF4, SAPCD1, GAS1, BRPF3, SORT1, FOXD1, PTHLH, CEP170, C16orf96, GRINA, CNIH2, PNPLA7, FST, ARHGEF25, MAU2, MYPOP, CYP1B1, RBM22, KPNA1, FKBP1A, TCF19, TRAT1, COL27A1, GH1, SCRN2, RHOC, YIF1A, LOXL2, ATP5MK, PHF11, LIMD2, AKR7A2, STX1A, APEH, RAB18, ERCC8, DMAP1, POMGNT2, TBX2, MOV10, AARS1, GPANK1, FGFR3, SLC7A7, TMBIM4, PACS1, TNFRSF11A, NR1D1, FOXC2, CYB561, ERBIN, COMP, SKIDA1, NYAP2, FOXL1, NCOA6, TRIM8, ZNF566, FABP12, MCU, PLCL1, PLCL2, WNT3A, PTCHD3, IRF2BP1, PIN1, AMPD1, IRF2BPL, GSDMC, CNNM2, SUN1, GDF5, TVP23B, COLGALT2, APRT, TEAD3, AGER, TCP11, CISD3, UQCC1, COL11A1, PCDH1, LRRC46, CABP1, TMEM238, FNIP2, CCHCR1, NPR3, PRKAA1, CHSY1, RAD9A, AIF1, CALHM2, CRIP2, ZNF26, DNAJC5, SLC2A4RG, WAC, NFKBIL1, ACSS2, SNRPC, GAL3ST3, TP53INP2, ZNF567, PIGU, IGFBP3, SLC38A11, MPDU1, GGT7, AP5B1, SP6, DAG1, CRIP1, EPHB1, ANTXR1, KDM2A, PDE3A, FAM219A, FOXP4, MST1R, LTBP1, NLRP9, P2RX1, SART1, EEF1AKMT3, TNK2, MICU1, AKR1A1, RIMBP3, ZNF850, MPHOSPH9, GATAD2A, CNRIP1, GPI, CYP27B1, RAB1B, HSF2, SLC68A1, SIKE1, FBXL12, CDK4, LRFN5, NGEF, UQCC2, C2, PDCD11, ILRUN, SMO, MST1, EDEM2, BCAS2, TRAPPC2L, FKBPL, GALNS, PLXNB1, BLTP3A, RBM5, MKX, RNF220, ARFRP1, IBSP, SP2, PPT2, CDK2AP1, EHMT2, BUD23, ABRA, AAGAB, MRPL21, LLPH, MYLK3, GPX7, NUMA1, LIME1, PAIP1, GARRE1, SPMIP2, PRPF38A, DDX19A, AVIL, S1PR2, ARPC3, NEU1, VWA7, TMEM219, SRSF9, CENPW, YIPF4, HSPE1, SMAD3, AAK1, CPNE8, C17orf58, GSS, RSRC2, CTDSP2, ADARB1, ANAPC13
Column: Table_1.xlsx-Supplementary_Data_2-Unnamed_18; Table_1.xlsx-Supplementary_Data_2-Unnamed_21

Genes (146): NDUFA13, C14orf39, MUTYH, AKR1C2, SVEP1, CYP27B1, FOXO3, TSSK6, CCDC66, TNIK, CLEC18A, MAFA, RAI14, RIMBP3, C5orf34, AKR1C1, TMEM67, PTK2, NASP, TGFA, CCDC163, ZNF567, AMPD1, SIX6, BMAL1, ABO, MTHFSD, FZD1, EPDR1, MUSK, IL11, GDF5, NGEF, SUGP1, ITGA2, GASK1A, LRP6, MYPOP, DLX5, SLC38A11, TMEM191B, HSF2, WDFY2, RNF5, TESK2, NFU1, TRPC4AP, MRPL23, ZC3HC1, MAML3, NFATC4, CEP250, NQO1, AVIL, TSEN15, CD79B, SIL1, SOX5, VIPR2, CTDSP2, NNT, BTBD16, COPZ2, ZBTB48, JAZF1, MMACHC, AGER, CHST3, AKAP11, RACK1, SPOUT1, YJEFN3, ZNF84, DPH1, WWP2, UQCC1, AKR1C3, COLGALT2, SMARCD2, ZNF589, ADAMTSL3, PDE3A, ZNF512B, SPX, ALPL, SULF1, YIPF4, SPON2, CDK4, FOXC2, KMT5C, ARMS2, MED4, IRF2BP1, ZNF608, COL27A1, TMEM190, SUN1, GALNS, NPR3, NPC1, BIRC6, KCTD15, RNF212, GFPT1, ZNF461, CSTPP1, MAP3K7, MYOZ3, TRIM41, AKR1A1, MRPL52, FOXA2, PBX2, FOXF2, RPL28, AAGAB, TBX2, PAIP1, SPPL3, FGFR3, BORCS7, MUC20, CCDC91, MAP3K14, CDK5RAP3, NANOS2, CILP2, PRDX1, PIAS4, ZNF260, HHIPL2, POLD3, R3HCC1L, PSMC5, PAX1, GALNT3, ZNF529, LRP4, KY, IRF2BPL, CYP19A1, NBPF3, SMAD3, RBM12B, PASK
Column: Table_1.xlsx-Supplementary_Data_3-Supplementary_Data_3_The_146_colocalizing_genes_of_IDD_identified_by_eQTL_colocalization; Table_1.xlsx-Supplementary_Data_3-Unnamed_17; Table_1.xlsx-Supplementary_Data_3-Unnamed_18; Table_1.xlsx-Supplementary_Data_3-Unnamed_21

Genes (104): IL11, UQCC1, AKR1C1, PSMC5, MYPOP, GASK1A, YIPF4, SIL1, SPPL3, IRF2BPL, NASP, ITGA2, SOX5, CDK4, CCDC163, R3HCC1L, PTK2, FOXO3, ZC3HC1, JAZF1, TGFA, NPR3, RIMBP3, RPL28, PASK, NFATC4, AAGAB, PAIP1, CSTPP1, GDF5, CD79B, SLC38A11, SPON2, GALNS, TBX2, AGER, AKR1C2, COL27A1, CHST3, SUGP1, MYOZ3, TRPC4AP, CYP27B1, ADAMTSL3, LRP6, NQO1, AVIL, MRPL52, PRDX1, NNT, FOXC2, POLD3, MMACHC, RNF5, SUN1, TMEM190, TESK2, RNF212, SIX6, SMARCD2, AKR1A1, C5orf34, TNIK, RAI14, NANOS2, CTDSP2, EPDR1, KCTD15, MRPL23, TMEM67, COLGALT2, NGEF, BTBD16, ZNF589, AMPD1, SPOUT1, SULF1, TSSK6, DPH1, ZNF567, ZNF529, VIPR2, IRF2BP1, NDUFA13, BMAL1, NPC1, ZNF608, COPZ2, YJEFN3, ZNF461, CILP2, NFU1, SMAD3, ARMS2, PDE3A, FGFR3, WWP2, GALNT3, CCDC91, HSF2, GFPT1, BIRC6, ZNF260, CLEC18A
Column: Table_1.xlsx-Supplementary_Data_4-Supplementary_data_4_The_104_potential_causal_genes_of_IDD_identified_by_TWAS_and_eQTL_colocalization; Table_1.xlsx-Supplementary_Data_4-Unnamed_17; Table_1.xlsx-Supplementary_Data_4-Unnamed_18; Table_1.xlsx-Supplementary_Data_4-Unnamed_21; Table_1.xlsx-Supplymentary_Data_16-Supplymentary_Data_16_Druggability_of_the_identified_proteins_by_TWAS_and_eQTL_colocalization

Genes (474): FLRT2, ADAMTS6, MAPK3, CBX5, PDLIM4, SEMA4F, LMNB1, S100A10, SULT1C2, BPTF, ZNF134, AMIGO1, CSK, STX4, SFN, IL34, VTA1, CLCA1, SNUPN, COX6C, SLIT3, VAMP2, SELL, IGFL3, EGLN1, NUDT2, CBS, TPST1, LY6G6C, LGALS13, HHIP, KEAP1, CD33, SPINK8, PRSS2, PCDH8, CEMIP2, SYTL1, TXNDC15, MYRF, TMEM190, ERBB2, PRSS1, LTBP4, C2, KLK8, HAPLN1, CD83, METAP1, TRIAP1, ATG7, MFAP2, MAPK14, SIRPB1, CLSTN2, SYT4, FAP, FERMT3, H6PD, STX12, NADK, NUTF2, DDAH1, TMEM167B, CLIC1, ATF6B, ARL3, NUDT1, NEU1, ASH1L, SPOCK2, ANXA7, CD248, MEMO1, DKK3, PMVK, CILP2, TDO2, PCBD2, TMEM132B, CCM2, CST4, ANAPC7, F3, ERBB4, ARHGDIA, BIRC3, HIPK3, RAB18, NPIPB3, TNXB, PSAP, MGP, CPXM1, HMOX1, STMN3, C1orf198, ACADS, SERPINA1, PPCDC, NTRK3, EIF4A1, CPN1, RNF34, TBP, STX2, PGP, MUC1, PTK7, EPHA2, RRM2, VAMP8, WNT3A, RAB3D, OTUB2, TRAPPC3, TPSAB1, LRRC3B, CANX, MST1, MIMS1, NMI, SATB2, PDCL2, CPLX2, ASAH2, PLEKHA1, RMI1, ZNF10, APRT, DDX19B, CCDC51, IGFALS, SMARCC1, ISL1, FGFR3, PPID, KIF23, HAPLN4, EIF5, METTL1, SLC30A5, COLGALT2, IL38, PRL, PTPN7, THBS4, CHRDL2, CSDE1, DENR, ACADM, CDH15, COL13A1, ART4, PPP2R3A, LY75, GBP2, ACADSB, SPART, TAX1BP1, RGS5, STX6, TMED10, ULBP2, RAB5A, CD226, TMEFF1, DEFB135, NUDT3, CBL, TXNDC12, KCNN1, RGS7, LILRA2, LRRTM2, ARFGAP1, SGTB, CER1, KPNB1, SETD2, FOXO3, PTK2, DYNLRB1, IL18BP, RNPEP, COL9A1, SOCS7, GADD45GIP1, PROK2, BAG1, HSPA1B, PARP11, NBL1, ARTN, CCDC167, DDX23, SRGN, PIP4K2B, BTNL9, UBE2V1, DPY30, SPINT2, NAGLU, CLPP, KRTDAP, ASPN, DLL1, PSMB9, RAD23B, SPA17, PLAU, B3GNT4, CA11, SST, VCAM1, TXNRD1, CXCL16, KPNA2, HLA-DQA2, NID2, ACE, ARF6, TNFRSF6B, SFRP1, IL27RA, DHX8, ANGPT1, SNRPD3, KLK13, MTAP, GSS, TOX3, DDIT4, IL23R, ELF5, DKK2, MUTYH, SLIT2, ABO, GMEB2, PDGFC, ACAT2, GDF9, FGF7, SERPINA10, SHISAL2A, ZG16, MBTPS1, SELP, WARS1, STIM1, HDAC2, VTN, TRAF4, TF, FHIT, G3BP1, COL3A1, ECEL1, TSNARE1, ADAM22, NEURL1, HNF1A, BCL2, PES1, GALNT3, TBX5, INHBC, TUFT1, IL18R1, PTP4A2, MICA, PDE11A, PKP2, SMPD1, CLEC2L, ACVRL1, CTRB1, ENPP6, COL6A1, CYB5A, PROC, NPL, AS3MT, LRIG1, SUFU, BCAR3, DPT, GPX1, DCXR, PI3, LIN7A, CCL15, SOCS3, OIT3, TARS1, CKMT2, DSC1, TMEM87B, FARS2, MPST, HTR6, GCSH, COX5A, DNAJC18, CFH, WFDC5, TNFRSF11B, GCKR, RGS1, MDGA2, ZFYVE27, BDNF, BCHE, CALB1, TCEA2, GUCA1A, GAL3ST1, POMGNT2, ABHD14A, TP53I3, POGLUT3, SIRPB2, HEXB, TPP1, WFDC11, B3GNT8, IL22, IL17RD, MYL6B, MARCO, GSTM1, ATG4B, RSPO2, SULT1E1, C10orf105, SVEP1, RAB1B, COL11A2, C1QTNF9, LEPR, LRP11, UBE2D4, NME4, NFU1, PGK2, SDF2L1, SF3B4, DDIT3, BRAF, TAC4, CHKB, SEMA3G, VLDLR, ST8SIA4, GP6, ROBO4, RBM23, OGN, SIRT5, SPACA3, RMDN3, PTK2B, CTSV, KDSR, P4HA1, INA, FGF1, TOM1L2, VWA1, PELO, LRP10, CSMD2, SLC16A3, DIXDC1, SYT5, USP25, SENP7, VSNL1, TYMP, CSNK2B, DNAJB12, GAS1, SCG5, IGSF3, LEP, SGTA, LBP, RB1, SEMA3B, CFB, LTA, SHMT2, NRG3, GNPTG, DNAJC30, GP5, CTBP1, EHF, NDUFA5, BACH2, UROD, DKK4, ENTPD5, EFNA3, COX7A1, AGGF1, SIT1, LRIT3, CHST2, ACVR2B, TTL, OLA1, RPN1, CD27, TFF3, NAT14, PLOD3, SLC6A9, EIF2B1, ASRGL1, UBE2F, LRFN2, DSG2, SFXN5, NRIP3, CRLF1, LOXL3, CADM1, PLA2G1B, PPIA, CHST11, CENPW, PTGR3, PLG, EMID1, SHBG, DYRK3, AHSA1, RHOG, APP, COMP, NMB, PIEZO1, SPON2, NT5C2, ARFGAP2, YWHAG, AK4, AIF1, SLMAP, CLPS, CDON, COL10A1, CCL16, DDT, PTK6, VAV1, ARPC5, TMOD1, GHR, MAPK13, DNAJB14, IGFBP3, SH2D1B, PSPN, RUNX3, LRTM2, PSTPIP1, UBTD2, MTHFD1, THBS3, MTHFSD, GNAI1
Column: Table_1.xlsx-Supplementary_Data_5-Supplementary_Data_5_The_494_associated_genes_of_IDD_identified_by_PWAS_using_ARIC_datasets

Genes (495): OLA1, STMN3, ZHX3, EPHA1, ACE, MAFG, SELL, CLTC, SPG21, PPY, CADM1, CGREF1, ST8SIA6, SLPI, ASPN, AARS1, DNASE1L2, SDSL, MAP4K3, MICB, AKR7A2, UBE2F, MAPK3, RSPO2, RNF150, TENM2, PABPN1, AGFG1, DBI, EGF, ADK, DHFR, FGF4, ABRAXAS2, MYORG, MRPL21, ACOT8, GALNT13, PITPNB, CR1, IFNA6, GAS1, DLL1, PPIA, PTGDS, TPST1, UTS2, GCNT2, PSAP, POMGNT2, XRCC1, CTSO, B3GNT8, RUVBL1, HMGA1, SMAD3, ELAVL1, WBP1L, NMNAT1, GRB7, METAP1, FSTL5, CCL15, CKS1B, CLCNKB, MAPT, PGR, CCL20, PDCL2, PI3, NRXN3, DNASE2B, ARPC3, CRISP3, NAPA, CPXM1, ODC1, MGP, SLC3A1, PIEZO1, PTHLH, ASCC1, GHR, USB1, DNER, EDN1, SNUPN, ARB2A, MTPAP, ATOX1, IFNGR1, CTSZ, IL18R1, HAPLN4, KPNB1, HSPA1L, TXNDC15, SELP, PC, ARF6, SPDEF, NFU1, NRAS, RHPN2, LYZL2, ST6GALNAC5, EFNA3, FAM174A, CCDC50, FAM20B, CHRD, MACO1, CERS5, FCRL5, LYSMD3, INA, MTX2, CELA3B, MSRB2, GCKR, MAN1B1, GPX7, GLRX3, SH3BP2, MIMS1, BPHL, ABO, KAZALD1, FHIT, SETD2, MYL6B, ARFGAP2, SH3GLB2, GALNT3, COX7A1, PLAU, COMP, ISCU, MDM2, PSIP1, PTPN9, NTRK3, BCHE, RNF122, PRDX5, CTSV, NDRG4, OGN, SH2D3C, EPHB1, CD300C, BTN2A1, NGF, IL7R, SURF1, PIP4K2B, SPOCK2, LCN1, GSS, MANF, DNAJB12, ARL3, CUL1, CST6, EMID1, GREM1, NRXN1, USH1C, PROC, ERAP1, EPHA3, BST2, PROK2, SHC1, MARCO, H6PD, ITGB2, SCARB2, YME1L1, USP15, DKK3, PSD2, CA11, FGF1, DLK1, COL13A1, HIBADH, CCL28, HNRNPH1, UNC5B, ANXA13, CD300LB, RETREG1, CALN1, SERPINA10, APOB, TAX1BP1, PPID, SIGLEC6, SUFU, IGFBP4, ENG, SMIM13, ATP13A1, NT5C2, SNRPA, COG8, LY6G6C, TJP1, CSDE1, SIRPB1, IL17RD, RYK, DNAJB11, C1QL1, GSN, NEO1, RPS7, GPX1, LRIG1, MDK, MAPKAPK3, AOC2, LRRTM4, IGF1R, TTL, CALCOCO2, FCER2, LCN10, SLIT3, HEXB, THBS3, GH2, TMEM132B, ABRAXAS1, DAPK1, MXI1, MFGE8, TARDBP, TRIO, FOXO3, LRP4, TPSAB1, ADAM17, PTRH2, CREBBP, PLG, SEMA4A, CACNB4, TNNT2, NCR3LG1, ASAH2, IFNGR2, ANTXR2, MANSC1, INHBB, CHAD, AIF1, RNF43, ULK3, TTC1, PLEKHA1, GALNT1, DEFB135, CFHR3, CLSTN2, ERBB3, FAP, NFE2L1, EPHA2, NT5C3A, ARL8B, MRPL32, CAMP, RAD23B, SEMA3B, SMPD1, FLRT3, GSTP1, OBP2B, MST1, GLP1R, CRCP, PIGR, NMU, LY75, SPTAN1, SCUBE3, RPE, OSMR, SRXN1, INSL6, APLP2, ARHGEF7, BCL2L11, HAVCR1, AGAP2, IGFBP1, MYG1, LBP, SLMAP, GNAI3, TLR5, TXNDC12, PCSK1, ACVRL1, EFCAB14, PACSIN1, JARID2, CRLF1, BCL6, GULP1, EHD4, NSFL1C, STAMBPL1, MUSK, NMB, SCGN, ARPP19, LRRC3, STAU2, SCG5, CA3, ADH4, CRISP2, BRD2, CHRDL2, C1orf162, DDT, IL24, PDGFA, ENOX1, COX7A2L, CYRIB, F5, DNAJC16, CTSG, FST, TP63, UPK3BL1, GH1, ACADM, ANK2, MEF2C, CX3CL1, DUSP26, NUDT3, DDX39B, TERF1, DPT, CTBP1, UMOD, SPOP, GP5, ITGA5, KLK13, NENF, CEBPG, CXCL9, DDAH1, KLC1, NUCB1, DNAJC30, PCDHA7, PRSS1, CCL7, TAGLN2, MYL3, PACSIN3, RECQL, CPNE1, KRT1, TNFRSF8, GLTP, CHL1, SLCO5A1, OMG, RPN1, HOGA1, DIRAS1, PTGR2, PGLS, FLRT2, EIF4B, BPTF, FABP12, DNAI1, BCCIP, DSG2, HHIP, ART4, COL6A1, SIGLEC9, MGAT2, GPR68, PATE4, POMK, HNRNPF, COL10A1, ASGR1, CBX1, CCL19, GGPS1, FSTL3, MUCL1, FERMT3, ASIC4, PPCS, IGFBP3, PDLIM4, CD300E, SMCO2, TNFRSF4, EDF1, PGP, C1orf198, UMODL1, BCL2L10, NR1D1, APPL1, RPSA, CD33, STOML2, SORCS1, ABHD14B, EHMT2, COPS7B, PFN2, ANGPTL7, SRC, KCNIP3, CILP2, TMEFF1, F2, IARS1, C9, DGCR6, TP53, S100Z, IQCF1, TMEM190, PSMG3, ANXA1, TAF10, MRAP2, BCAT2, ARL9, THRA, CFHR1, RAP1GAP, JAG1, CEACAM20, SMARCC1, PABPC3, DSTN, PHF3, COMMD7, AHCYL1, PDE6D, PDIA4, G3BP1, B4GALNT1, ADAM22, AASDHPPT, PHGDH, SDCBP, AK1, ISM1, VTN, SAP18, CCL16, POLE2, PIK3C2A, TACO1, POLR1C, CD81, ARSK, ZNF23, FAXDC2, NAIF1, LRP11, IL23R, SVEP1, PARVA, TNNI2, SIT1, LST1, SPON2, ENTPD5, DEAF1, BAMBI, PPP1CC, KRT19, STX1A, GNGT2
Column: Table_1.xlsx-Supplementary_Data_6-Supplementary_Data_6_The_523_potential_associated_genes_of_IDD_identified_by_PWAS_using_deCODE_Genetics

Genes (145): DDT, ENTPD5, ACE, LRP11, SMARCC1, COL13A1, GSS, SUN5, UBE2F, AIF1, ARL3, CTBP1, CD33, KIFBP, NTRK3, SCO2, HEXB, SELP, ARF6, CCL16, SVEP1, STMN3, MAPK3, TXNDC15, MIMS1, SERPINA10, PLG, SLMAP, CTSV, MYL6B, VTN, IL17RD, SMPD1, MST1, TPST1, METAP1, HAPLN4, GP5, OLA1, NMB, SEMA3B, PPID, PSAP, SPON2, SETD2, THBS3, ASAH2, TMEM132B, PROK2, KLK13, BPTF, COL6A1, IGFBP3, LRIG1, TTL, DDAH1, LBP, CLSTN2, FAP, RPN1, MGP, PLEKHA1, RSPO2, COX7A1, DNAJC30, PDLIM4, LY6G6C, CCL15, CHRDL2, FOXO3, ARFGAP2, PIP4K2B, GPX1, G3BP1, EFNA3, KPNB1, GALNT3, TMEM190, NUDT3, FGF1, SIRPB1, SUFU, COL10A1, H6PD, EPHA2, LY75, INA, ACVRL1, PTH, COMP, PRSS1, TAX1BP1, ART4, DSG2, ACADM, PI3, PIEZO1, NFU1, TXNDC12, POMGNT2, SPOCK2, RAD23B, IL23R, GHR, CRLF1, DKK3, ADAM22, PDCL2, DPT, SCG5, PPIA, DLL1, CADM1, CPXM1, IL18R1, SELL, DEFB135, PLAU, BCHE, SNUPN, C1orf198, SIT1, DNAJB12, SULT1A3, NT5C2, B3GNT8, PGP, PROC, TMEFF1, ABO, GAS1, FERMT3, TPSAB1, HHIP, CILP2, MARCO, FHIT, ASPN, CSDE1, OGN, FLRT2, GCKR, CA11, EMID1, SLIT3
Column: Table_1.xlsx-Supplementary_Data_7-Supplementary_Data_7_The_153_potential_associated_genes_of_IDD_found_by_both_PWAS_using_ARIC_and_deCODE_Genetics

Genes (25): HAPLN1, TMEM190, CRLF1, SPON2, LIFR, GPX1, JAG1, PLEKHA1, ANXA7, ARFGAP2, DDAH1, GALNT3, COMP, RSPO2, HHIP, CILP2, KLK8, LOXL2, TXNDC15, PLG, TMEFF1, LRRTM2, FOXO3, SERPINA1, ULBP3
Column: Table_1.xlsx-Supplementary_Data_8-Supplementary_Data_8_The_26_colocalizing_genes_identified_with_ARIC_datasets

Genes (21): FOXO3, ARFGAP2, GPX1, SERPINA1, KLK8, SPON2, TMEM190, TXNDC15, TMEFF1, LRRTM2, GALNT3, CRLF1, COMP, RSPO2, HHIP, PLG, CILP2, HAPLN1, DDAH1, PLEKHA1, ANXA7
Column: Table_1.xlsx-Supplementary_Data_9-Supplementary_Data_9_The_22_potential_causal_genes_of_IDD_indicated_by_PWAS_ARIC_and_pQTL_colocalization

Genes (23): RSPO2, ALDOB, AGAP2, FOXO3, CILP2, HHIP, PLEKHA1, TXNDC15, C1orf198, ROBO2, PTHLH, COMP, CPXM1, PTK7, TMEM190, LIFR, CRLF1, SPHK1, LRRTM2, LOXL2, MUSK, DDAH1, ARB2A
Column: Table_1.xlsx-Supplementary_data_10-Supplementary_data_10_The_24_colocalizing_genes_identified_with_deCODE_datasets

Genes (16): TXNDC15, HHIP, ARB2A, RSPO2, TMEM190, MUSK, C1orf198, CILP2, CPXM1, DDAH1, AGAP2, PTHLH, CRLF1, COMP, PLEKHA1, FOXO3
Column: Table_1.xlsx-Supplementary_data_11-Supplementary_data_11_The_16_potential_causal_genes_of_IDD_indicated_by_PWAS_ARIC_and_pQTL_colocalization

Genes (10): TXNDC15, COMP, CILP2, FOXO3, TMEM190, HHIP, DDAH1, PLEKHA1, RSPO2, CRLF1
Column: Table_1.xlsx-Supplementary_12-Supplementary_Data_12_The_10_potential_causal_genes_of_IDD_indicated_by_PWAS_ARIC_PWAS_deCODE_and_pQTL_colocalization

Genes (189): C4B, SIX6, C16orf96, PLXNB1, CDK4, TMEM190, MIPOL1, IVNS1ABP, CSTPP1, COPZ2, SBNO1, GARRE1, CSDE1, MRPL46, YIPF4, RAB18, TNFRSF11A, CNRIP1, MMACHC, KDM2A, AIF1, SIKE1, FOXP4, KLHDC10, NT5C2, BLTP3B, NR1D1, SMARCD2, FAM219A, BCL9L, ARB2A, ATR, WWP2, TWIST1, GPX1, MPDU1, MICA, IL18BP, BCAS2, TRIM8, PSMC5, CRIP1, ZNF891, TSPAN31, NLK, PIK3R4, SUN1, CRIP2, RUNX3, HOXB7, BTBD16, ARPC3, TCF19, BOLL, NEU1, COMP, NNT, G6PC2, ZNF451, YIF1A, NCOR1, CIBAR1, DNAJB1, ERI3, GNAI2, ZNF461, NSD2, LRRC46, NDUFS4, BAG6, TRAPPC6B, HOXC11, SLBP, TEFM, DOLPP1, SLC25A21, LOXL2, TM4SF19, RNF220, HGH1, IRF2BPL, EGFL8, CEP170, TSPAN2, ANAPC16, PTHLH, HIF1A, FLRT2, COX6B2, PASK, MMP14, NFKBIL1, PIN1, SAPCD1, ENDOG, CTDSP2, SPOUT1, CILP2, RAI14, EPHB1, TNXB, MBOAT2, CHSY1, NANOS2, LANCL1, AHNAK2, DDB2, CCDC91, BRPF3, CYP21A2, POMGNT2, DNMT1, TCP11L2, SMAD3, CTNNAL1, RBM5, ANAPC13, ITGA2, GPX7, FNIP2, NPC1, COL27A1, WNT2B, IRAK3, OSBPL7, DAG1, CPS1, HLA-DRA, SMO, CRLF1, RNF217, PAX9, HSF2, FOXO3, RTEL1, FKBPL, BARX1, KCTD15, SREK1IP1, GAS1, SOX5, MRPL23, TM6SF2, BCL7B, DRAP1, ZNF85, TBX2, NFU1, APEH, PTK2B, NPR3, TMBIM4, ANTXR1, WBP1L, SF3B2, DDIT4, TRAPPC2L, RAB1B, RHOA, CAMP, UQCC2, SORT1, CDK2AP1, PIGU, PRRT1, TMEM219, SKIDA1, AAGAB, C4A, LTA, POU5F2, TNFRSF4, CLIC1, NGEF, RNF212, AP5B1, COL5A2, AGAP2, FST, BTRC, INA, RBM22, STRADA, COL11A1, CYP1B1, PLEKHA1, HTRA1, LTBP1, RIT2
Column: Table_1.xlsx-Supplementary_Data_14-Unnamed_6

Genes (52): HHIP, OLA1, CRLF1, ADAM22, GAS1, SNUPN, TMEM190, DEFB135, HEXB, FOXO3, INA, RPN1, COMP, SIT1, IL17RD, ARL3, MGP, NFU1, PPID, TAX1BP1, ART4, DDAH1, DSG2, SCG5, SCO2, PLAU, ASAH2, TMEM132B, PRSS1, NMB, PROCR, B3GNT8, AIF1, DPT, CD33, MIMS1, ACE, GPX1, SMPD1, HAPLN4, NT5C2, CSDE1, CILP2, FLRT2, EFNA3, PLEKHA1, FGF1, MYL6B, POMGNT2, VTN, TTL, RPSA2
Column: Table_1.xlsx-Supplementary_Data_15-Unnamed_6

Genes (10): CD79B, PDE3A, COL27A1, PTK2, CDK4, ITGA2, TGFA, FGFR3, AGER, NQO1
Column: Table_1.xlsx-Supplymentary_Data_17-Supplymentary_Data_17_Drugs_with_investigational_or_approved_indications_targeting_the_identified_proteins_by_TWAS_and_eQTL_colocalization

Genes (27): TMEM190, PTHLH, TXNDC15, ARB2A, HAPLN1, TMEFF1, COMP, PLG, ARFGAP2, MUSK, CILP2, LRRTM2, PLEKHA1, CRLF1, AGAP2, FOXO3, RSPO2, C1orf198, HHIP, ANXA7, GPX1, CPXM1, SERPINA1, GALNT3, DDAH1, SPON2, KLK8
Column: Table_1.xlsx-Supplymentary_Data_18-Supplymentary_Data_18_Druggability_of_the_identified_proteins_by_PWAS_ARIC_deCODE_and_pQTL_colocalization

Paper: PMC12612748
